Source: Rummagene, which extracts columns of genes from supplementary tables. Genes are given as human symbols even where the study used another organism, and not in the table's order.

Genes (17): ARHGEF7 CASP3 CSF3 HDAC3 IKBKG IL6 IRAK4 MAPK8 MMP9 OAZ1 POLR2A SDHA TLR2 TLR6 TNF TRAF6 UBB
Column: pnas.2122178120.sapp.pdf-2-p38_MAPK14

Paper: PMC10723152
